Gene lists read by software from the paper's tables and supplementary files (Rummagene). Names were converted to human gene symbols, whatever the organism studied; row order is not kept.

Genes (21): TNFRSF12A, TNFRSF17, TNFRSF10A, TNFRSF11B, TNFRSF10B, TNFRSF13C, TNFRSF13B, TNFRSF10D, TNFRSF21, TNFRSF6B, TNFRSF10C, TNFRSF14, TNFRSF4, TNFRSF11A, TNFRSF25, TNFRSF1A, TNFRSF9, TNFRSF19, TNFRSF18, TNFRSF8, TNFRSF1B
Column: 277_2026_7192_MOESM3_ESM.xlsx-TNFRSF_gene_panel-Gene_symbol; 277_2026_7192_MOESM5_ESM.xlsx-TNFRSF_gene_handling-Original_input_gene; 277_2026_7192_MOESM5_ESM.xlsx-Presence_summary-Original_input_gene

Genes (18): TNFRSF14, TNFRSF8, TNFRSF9, TNFRSF10C, TNFRSF19, TNFRSF18, TNFRSF10D, TNFRSF17, TNFRSF21, TNFRSF12A, TNFRSF13C, TNFRSF1A, TNFRSF11B, TNFRSF10B, TNFRSF11A, TNFRSF10A, TNFRSF1B, TNFRSF4
Column: 277_2026_7192_MOESM5_ESM.xlsx-TNFRSF_gene_handling-Harmonized_symbol_used; 277_2026_7192_MOESM5_ESM.xlsx-Retained_genes-Original_input_gene; 277_2026_7192_MOESM5_ESM.xlsx-Retained_genes-Harmonized_symbol_used; 277_2026_7192_MOESM5_ESM.xlsx-Presence_summary-Harmonized_symbol_used

Genes (24): CENPE, PPBP, SYNE2, LILRA4, VCAN, CRHBP, HLA-DQA1, SAT1, KLRF1, CD14, BPGM, AQP1, FAM178B, IFI27, AZU1, MS4A7, CCL5, IL7R, VPREB1, TMCC2, XPO7, LAMP5, MS4A1, CNRIP1
Column: 277_2026_7192_MOESM8_ESM.xlsx-Cluster_annotation_summary-marker_1

Genes (23): IGLL1, CLEC4C, GZMH, DCAF12, TCF7L2, APOC1, LEF1, PF4, TNFAIP2, CENPF, FPR1, CD22, ESCO2, TMCC2, GNG11, SNCA, KCNH2, BANK1, SPON2, BCL11B, MPO, S100A12, FCER1A
Column: 277_2026_7192_MOESM8_ESM.xlsx-Cluster_annotation_summary-marker_2

Genes (25): ASPM, MAL, XPO7, SCT, LGALS2, CD14, MAFB, CLEC10A, FAM178B, DCAF12, CAVIN2, E2F8, AVP, MT-ND6, TNFRSF13C, PAX5, CD8A, APOC1, CST6, MME, TREML1, CAV1, ELANE, RNF213, CDKN1C
Column: 277_2026_7192_MOESM8_ESM.xlsx-Cluster_annotation_summary-marker_3

Genes (27): CAMK4, FRMD4A, IFIT1B, AKR1C3, S100A9, LRRC26, MACF1, FLT3, HES4, EDNRB, DNTT, H2AC14, TCL1A, CCND1, CYP1B1, HMMR, PROM1, CLIC3, BLK, EPCAM, SLC11A1, MYL9, FCRL1, CTSG, MGAT4C, TUBB1, CD8B
Column: 277_2026_7192_MOESM8_ESM.xlsx-Cluster_annotation_summary-marker_4

Genes (24): H3C3, PHEX, ALDH1A1, CD22, ARPP21, KIAA1217, YPEL4, CYP27A1, SYNE1, ARG1, FAM133A, CCR7, MT-ATP8, DEPDC1, KLF4, PRTN3, NMU, SPARC, PLBD1, GP9, PAX5, BCL2L1, CLDN3, CD1C
Column: 277_2026_7192_MOESM8_ESM.xlsx-Cluster_annotation_summary-marker_5

Genes (24): TREM1, SH2D1B, DKK1, PF4V1, CUX2, PAX5, TBCEL, DMXL2, TENT5C, ARHGAP23, AGR2, AKAP12, VMO1, EPCAM, MT-CO3, CALN1, YPEL4, BANK1, MS4A3, TRAT1, ACAP1, NDRG2, CENPA, FPR1
Column: 277_2026_7192_MOESM8_ESM.xlsx-Cluster_annotation_summary-marker_6

Genes (28): CSF3R, KIF18A, ASIP, GALNT5, CLEC4E, NMU, KLRC1, ENHO, NECAB1, CMTM5, TNFRSF13C, CA3, UTRN, LCN6, FCRL2, XCL2, NOL4, SLFN14, FCRL1, NDNF, MT-CO2, TRABD2A, RNASE3, KRT1, RGS13, ADGRG6, GP9, RBP7
Column: 277_2026_7192_MOESM8_ESM.xlsx-Cluster_annotation_summary-marker_7

Genes (28): KREMEN1, PROC, MPIG6B, CYGB, SLFN14, GLT1D1, FCER2, CHRM3, MT-CYB, RORA, GZMK, CACNA2D3, KCNMB2, RIPOR3, SPINK5, LYPD2, TMEM40, NCR1, NEK2, DPEP1, LYST, HBA1, CNRIP1, CYP1B1, SLC10A4, TNFRSF25, NIBAN3, CEP55
Column: 277_2026_7192_MOESM8_ESM.xlsx-Cluster_annotation_summary-marker_8

Genes (23): RAG1, CLDN5, TBCEL, H2BC14, BLK, AAK1, CLEC4E, ITGB3, HBEGF, SMIM10, MT-ND1, CD28, ZNF683, MYCN, SLC16A9, ELMOD1, PKIB, GALNT5, HBA2, LAIR2, CNR2, CASP5, LILRB2
Column: 277_2026_7192_MOESM8_ESM.xlsx-Cluster_annotation_summary-marker_9

Genes (26): MECOM, MT-ND4L, PTGS2, GAL, RAG2, FBXO30, RHOD, SH3BP4, LRRK2, GRIN2B, CXCR5, CEACAM3, CD19, EPHA2, CD40LG, PAQR9, GAS2L3, PKLR, HBB, CLEC1B, FOLR3, PLPPR3, AKNA, IL18RAP, IFNG, ARG1
Column: 277_2026_7192_MOESM8_ESM.xlsx-Cluster_annotation_summary-marker_10

Genes (227): FAM133A, VMO1, CCND1, CYP27A1, CLEC4E, MS4A7, KIAA1217, UTRN, HMMR, IL7R, LYPD2, IL18RAP, AKAP12, DKK1, SYNE1, BANK1, BCL11B, CEACAM3, CHRM3, MYCN, RBP7, MT-ND4L, ASPM, FBXO30, LYST, BPGM, SAT1, PPBP, ALDH1A1, LRRC26, CCL5, PRTN3, AKNA, HBEGF, CAMK4, IGLL1, IFIT1B, DCAF12, TNFRSF13C, FCRL2, RHOD, CYP1B1, H3C3, CYGB, TMEM40, APOC1, CLEC4C, HES4, PLBD1, MACF1, SPON2, ESCO2, LAMP5, FPR1, PF4, TNFRSF25, TCF7L2, CD28, CD8B, RAG2, KLRF1, NDRG2, ARG1, CRHBP, MT-ND1, GP9, SH3BP4, NIBAN3, NCR1, CLIC3, TBCEL, HBA1, S100A12, GRIN2B, ELANE, GZMK, CENPA, HBB, CEP55, SYNE2, CAVIN2, MGAT4C, NEK2, LILRA4, EPHA2, CLEC1B, CENPF, CD22, SLFN14, CNRIP1, AVP, GLT1D1, DNTT, ACAP1, MECOM, PF4V1, ARHGAP23, ARPP21, MS4A1, DPEP1, CXCR5, VPREB1, XCL2, GNG11, AGR2, CALN1, KRT1, CD14, KIF18A, PROM1, FLT3, MPIG6B, FCRL1, CASP5, PLPPR3, PAX5, IFNG, TREM1, SPINK5, LCN6, XPO7, PHEX, MT-CO2, NDNF, EPCAM, PAQR9, ADGRG6, GAS2L3, LGALS2, RORA, LAIR2, CACNA2D3, SMIM10, KCNMB2, MT-CO3, TRAT1, H2AC14, SLC11A1, CLDN3, CNR2, CLDN5, AKR1C3, TNFAIP2, YPEL4, CCR7, LEF1, NECAB1, RNASE3, E2F8, FCER2, CD19, PKIB, AQP1, ZNF683, TENT5C, NOL4, MPO, ENHO, SNCA, TMCC2, SLC16A9, HLA-DQA1, CMTM5, IFI27, ELMOD1, TREML1, TUBB1, KREMEN1, ASIP, CSF3R, LILRB2, CDKN1C, FAM178B, FOLR3, KLF4, GAL, TCL1A, CUX2, EDNRB, MT-ND6, BCL2L1, PTGS2, CD8A, LRRK2, CTSG, RGS13, HBA2, SLC10A4, TRABD2A, MS4A3, DEPDC1, H2BC14, FCER1A, MT-CYB, SPARC, MYL9, KCNH2, CST6, DMXL2, PROC, GALNT5, ITGB3, RIPOR3, S100A9, VCAN, MME, RAG1, CD1C, CD40LG, MT-ATP8, KLRC1, CAV1, BLK, NMU, FRMD4A, SH2D1B, CLEC10A, PKLR, CENPE, AZU1, AAK1, MAFB, RNF213, SCT, GZMH, CA3, MAL
Column: 277_2026_7192_MOESM8_ESM.xlsx-Top10_cluster_markers-gene

Paper: PMC13683256
